Source: Rummagene, which extracts columns of genes from supplementary tables. Genes are given as human symbols even where the study used another organism, and not in the table's order.

Genes (7): ZNF678 COLGALT2 TGFB1 PLEC MATN3 RWDD2B UQCC1
Column: main.nxml--Nearest_ORF
Caption: This year several studies performed detailed functional studies of OA risk variants (**Table II**)  Studies from April 12,020 to April 30 2021 performing functional analysis of genetic variants for OA risk are summarized aboveCOLGALT2WNT9APLECTGFB1RWDD2BMatn3GDF5/Gdf5

Genes (5): COLGALT2 RWDD2B WNT9A PLEC TGFB1
Column: main.nxml--Identified_Causal_regulated_gene

Paper: PMC8811265
